Paper: PMC12898227
Gene lists read by software from the paper's tables and supplementary files (Rummagene). Names were converted to human gene symbols, whatever the organism studied; row order is not kept.

Column: ijms-27-01400.nxml-Table_1-Type
Genes (16): CEBPA DAB2 DCLK1 DUSP6 H2AC25 KLF4 LETM2 MET MYC PADI1 PCDH17 PTEN SMAD4 SOX15 TWIST1 UBE2C

Column: ijms-27-01400.nxml-Table_2-Impact_on_PC
Genes (12): CD274 FBP1 FOS GPER1 HK2 HPSE KRT19 PCDH9 SLC1A5 SOX4 VILL ZEB1
